Paper: PMC8501050
Gene lists read by software from the paper's tables and supplementary files (Rummagene). Names were converted to human gene symbols, whatever the organism studied; row order is not kept.

Column: 41467_2021_26066_MOESM4_ESM.xlsx-Supplementary_Fig_1a-Supplementary_Fig_1a
Genes (8): PINK1, ATP13A2, PRKN, LRRK2, PARK7, SNCA, PTEN, PSEN2

Column: 41467_2021_26066_MOESM4_ESM.xlsx-Supplementary_Fig_5a-Supplementary_Fig_5a
Genes (5): VIM, GFAP, EDA, CD68, LCN2
